Paper: PMC11459311
Gene lists read by software from the paper's tables and supplementary files (Rummagene). Names were converted to human gene symbols, whatever the organism studied; row order is not kept.

Column: rmdopen-10-4-s003.pdf-0-CD38
Genes (5): FAS, MME, CXCR3, CR2, CTLA4

Column: rmdopen-10-4-s005.pdf-3-Antibody
Genes (16): CD24, SDC1, CR2, CXCR3, TNFRSF17, FAS, CD86, CD38, IL6R, CD19, NT5E, CXCR4, CXCR5, TFRC, CD27, TNFRSF8
